Paper: PMC7171799
Gene lists read by software from the paper's tables and supplementary files (Rummagene). Names were converted to human gene symbols, whatever the organism studied; row order is not kept.

Column: 12906_2020_2909_MOESM3_ESM.xlsx-Sheet1-Gene_Symbol; 12906_2020_2909_MOESM4_ESM.xlsx-Sheet1-Name; 12906_2020_2909_MOESM4_ESM.xlsx-Sheet1-shared_name
Caption: The targets in the TCMSP database were searched, and a total of 51**3**  Additional file 3. Supplementary Table 3: Common gene of RAB in the treatment of OA
Genes (63): COL3A1, PON1, NFE2L2, NOS3, CCND1, AHR, NOX5, CASP8, CYCS, MCL1, NFKBIA, CRP, VEGFA, PTGER3, AR, PTGS1, CASP9, FOSL1, FOS, IGFBP3, ESR2, IKBKB, IRF1, POR, DIO1, BCL2, EGFR, SELE, PLAU, MYC, CAV1, MAPK8, VCAM1, ELK1, PRKCA, GSTM1, F7, IGF2, PGR, PPARG, NR1I3, ERBB2, CCNB1, HSF1, CASP3, ICAM1, EIF6, GSTP1, CTSD, CYP3A4, HIF1A, IL6, TEP1, GSK3B, TP63, HSPB1, RELA, RUNX2, CYP1A1, PARP1, ESR1, ALOX5, BIRC5

Column: 12906_2020_2909_MOESM1_ESM.xlsx-Sheet3-Gene_Symbol
Caption: obtain all the target targets of OA (the results are shown in Supplementary Table **1**)  Additional file 1. Supplementary Table 1: Potential target information of RAB for OA
Genes (2151): HMGA1, CD28, CEACAM3, SP3, CKLF, CCR2, GPR143, TRPS1, ADAM15, ERBB2, CASR, MMP19, SSTR1, CRYAB, STAB1, COL1A2, CCAR2, H2BC9, NOD1, FLT4, IL10, AGAP1, GSDMC, HSPA8, MAP2K2, PTPRK, RGS5, HNRNPUL1, NHERF1, CD274, H2AC8, TTN, SPA17, CARD8, KIR2DL4, CA10, MGP, FIP1L1, LAMP3, PF4, P4HA2, EPAS1, RAG1, LTBP2, IKBKB, MPHOSPH9, ULK1, POLA2, PLEC, MOB3B, EGLN1, PRKCH, ANKRD6, MMP7, MEOX1, IL17D, INS, CRADD, NFATC4, DCDC1, HERC2, ICOSLG, BTN2A2, MYOM2, SQSTM1, FAM53A, TGFBI, EIF3H, TET1, COL2A1, DLGAP2, TNFRSF1A, KITLG, LIFR, PON1, TPI1, MMP24, OMD, PSMB5, FOSL2, ASPN, LRRN1, MINAR1, KIF22, ORAI1, KIT, TTC38, SOX9, CSF2RA, HECTD2, KLHL42, CTSD, IL21R, CASP7, E2F2, VEGFC, TLR8, CIRBP, KLRB1, AGTR1, PAX2, TP53AIP1, XRCC4, CLEC7A, SULF2, LTB4R, ABT1, TGFA, STK11, REN, CBX3, CNR1, FBLIM1, SCUBE1, LMNA, AKR1C1, SLC39A4, NDST4, LAIR2, HSPD1, EGR1, DCC, SAA1, TMEM129, TSLP, DCN, ZNF526, PMAIP1, SETDB1, CTSK, SCRIB, POC1A, CYLD, PPARGC1A, CKM, HABP2, OSM, CD80, VCAM1, GPR101, PRKCZ, SEMA4A, SLAMF7, GALNT15, ADAM10, CENPE, LTB4R2, NAA80, ADAMTS1, COL20A1, CALCRL, CNN3, AMPD2, IL1RAPL2, SERPINB2, IL2RB, ANXA7, PTPRD, JUN, FIS1, PLXNB1, RBPJ, SOX6, BHLHE41, GAS6, CYP2A13, CALM2, HRH4, LTA, IL1R2, IL4R, ZNF574, PAPSS2, PAX1, TSPAN9, PPARA, LGALS9, SART1, RBM39, CCND2, ROM1, CSRNP1, OTULIN, LVRN, FOXP3, ABCB1, TNFRSF10B, IRF3, IGFBP7, HELLS, MAP3K4, CHRNA7, CCND1, TGFBR2, NTRK3, KDM6B, ZNF322, ITIH4, AEBP1, SCARB2, THBS2, CXCL2, XDH, LBR, TMEM91, ITIH1, TSC22D3, MKKS, CCN5, MDM4, EMSY, UCMA, MAP2K1, ATP7B, HSD11B1, IRAK1, SLC20A2, FGA, MANSC4, ATG2A, LILRA5, CCNA2, NOG, ITCH, CS, NTRK2, CASP3, CYP1A1, COX5A, IL15RA, GSTP1, IGF2, UFC1, KLF2, CAPZA1, TLR2, TNFRSF11B, SPON1, ADAM8, CYP7B1, LPL, PEPD, GRIN1, TFDP1, REST, SMAD2, CSPG4, KRT18, TYRO3, PGPEP1, PFKFB3, CCL14, JUND, KCNJ5, NISCH, KLK3, IL12B, SELENOS, MAP3K11, BOK, CDK2, FOXL1, DEFB103B, IDE, MAFB, VASH1, KDM6A, HDAC9, ACVR1, MAP3K7, NCAM1, CCNB1, DIO2, MBL2, CD58, NOX4, RIPK4, MAPRE3, PTPRC, BRD3, SFMBT2, EFNB2, IL26, RPS19, CD9, CHIT1, DDR1, ALOX5AP, OSCAR, XYLT2, NOX5, F3, CD4, BBX, HPSE, PARP10, PTGES, LTBP1, PGK1, FTO, H2BC4, HAS3, ITGAL, PNLIP, SNAI1, GBA2, MAEA, CCL15, POLG, CDKN2A, STAT5B, DLG4, THBS3, LIG4, LAIR1, MYCL, MIP, EIF2AK3, LTBP3, CHI3L2, HAMP, RBIS, COL4A5, CILP, GANAB, TGFB2, CASP10, ATP6V0A2, CD36, SNAI2, FOS, SOCS3, CYP3A4, PAX7, TENT5C, KIR3DS1, GAB2, HYAL1, MAP3K5, IL15, TRPV1, TRPV6, FUT1, SMAD7, REL, UNC5C, PRMT1, PES1, ARSA, LYZ, IL1B, SPARC, TLR5, S100A11, SLC9A3, HJV, PTX3, MBD6, CD40LG, CAMP, NFKB1, S1PR2, CCN2, RSPO2, FHL2, HTR2A, AP2A1, SAAL1, CALCB, SCNN1B, AIP, RSRC2, IQCH, SUPT20H, SIGLEC1, ADD1, SNTB1, FSHR, EBAG9, ADAMTS14, GALE, TUG1, VDR, PRDM1, CPB2, EHF, TNFSF15, TPSAB1, TRIM38, TNF, MRPL17, TXNRD2, MSH6, LOC124902694, CDH13, APP, SPAM1, IL2RG, SLPI, MAZ, TEX264, TOP6BL, DEFB104B, HSPB1, FGF14, ACTA2, ZSWIM6, PRDX2, DAG1, ADAMTS5, NAT10, XIAP, KHDRBS1, BCL2, TARDBP, MAF1, S100B, LBH, IL16, CXCL11, AIF1, CAMK2B, GFAP, MMP9, KLK11, H3-7, KCNN1, COL9A2, UXS1, BMP2, TNFSF13B, ANP32A, FCGR2A, CASP1, P4HTM, KIR2DS1, MKX, CCL11, SERPINF2, USP50, MFAP4, ZAP70, SPP1, PRKCD, TPH1, RNASE3, LOC105377015, LBP, NGFR, SMAD5, FZD1, IL1A, IL10RB, HES5, PTH1R, ZBED3, CA2, CPQ, SUB1, TNFSF12, IRF4, SPCS1, HDAC2, FSTL1, RNASEH2C, IL24, HSD11B2, UCN3, ANPEP, MYC, CD24, RORA, ACTC1, CXCL8, KIR2DL3, H3C7, NKAIN1, HLA-DQB1, ITGA11, CLU, RPRD2, THBS1, LGALS8, ITGAX, CCDC33, FPR2, BGLAP, IL33R, KIR2DS4, CD14, SENP6, HBP1, SELP, KNG1, DLL1, EDN1, NPHS2, KIF7, CORT, CYP2D6, CTRL, VWA1, DEFA5, NF1, DDIT3, CD209, COL9A1, WWP2, KCNIP3, PLA2G3, PPP3CA, APOA1, ISLR, COL11A1, FOXO3, CCL8, SLC16A4, F8, FCGR3A, ADGRE5, IL1RN, CREB1, SFTPA1, F2, NOS1, GLRA3, LRP1, PLK1, GDF6, MMP1, CD86, LMNB2, TNFRSF10A, DEFB1, FLT1, AICDA, CALR, DPP4, EEF1A1, FGFR2, MS4A13, OPRM1, SRC, MSN, CD2AP, IL2RA, PRKAR1A, WEE1, BTLA, SLC40A1, HNF4A, CD3D, EYA2, DDIT4, FURIN, MMP24OS, HSPA5, IFNL1, CGAS, HSPB2, MMP17, ILF3, MCAT, ASS1, ENO2, CACNA1F, SIK3, SMO, ANK3, GK, SKIL, GLIS3, FNDC5, PTPN22, CR1, TNFAIP3, IL3, AAR2, AKNA, ADIPOR1, KDM1A, NR3C1, HLA-A, NR2C2, PLA2G4A, TNFRSF17, IL27, SHARPIN, CCL19, CCR1, CMKLR1, LRCH1, ADAMTS8, PTGDS, MDM2, TYR, PRELP, ZBTB38, PDE4A, HAS1, ATF3, ACKR1, IL23A, PARD3B, GNAS, TENM2, MAPK3, CLTC, NME8, COL5A1, ACSL4, SFRP5, LRRC43, TNFRSF13C, CXCL13, PDGFRB, JAG1, BMP5, IL36B, CNR2, GAST, ADGRE2, HES1, PTGER4, TRAPPC2, PADI2, UCN, IL12A, TRAP1, HTT, PHOX2B, OCRL, IGFBP5, CLEC4A, TIE1, NPPC, PIK3CB, TIMP1, SHBG, FOXO4, HEXD, ZNF354A, CD247, BIRC5, XCL2, DAZAP2, TM2D3, SRBD1, ANGPTL2, IRF1, PDGFB, EPO, LGALS3BP, TRADD, ERGIC3, CSTA, EGFR, PDGFC, LCT, GSK3B, TFRC, FBLN1, KCNA2, JAK1, SLC26A4, AKR1C2, MAP2K7, BTN3A1, SACK1C, VIP, LEF1, SAA2, GSN, ADA, TMPO, RHOA, MMP10, ELK1, HMGB2, CRLF1, EPHB4, IDUA, COL4A4, DEFB104A, AMBP, SMURF2, SRF, CCR9, TNFSF11, COMT, MRC2, CD44, F10, UGT2B7, SLC26A2, CHRD, PRKN, EPHX1, C4BPA, TERF2, PCNX3, SDCBP, HNRNPC, MAF, SAP30BP, CANT1, SRGN, SLC35D4, IL36A, PDE8B, HOXD9, C3, LRP6, BST1, SLC39A8, PRMT5, PTGER2, ANGPT2, HPX, RFC1, EFEMP1, SP7, ESR1, LAMA5, SOD3, IL18RAP, FGF18, SRD5A1, NPM1, DKK2, CPT2, CABIN1, H2AX, IKZF3, ACP5, IL11, SLC26A5, MAP3K8, FSTL5, IL22, OLAH, LZTS1, FUT4, TSPAN4, NT5E, AKT1, SLC34A3, CDK4, NGF, TIMP3, OLR1, MIA3, TREX1, IL1RAP, BCL2L11, KIR2DS3, TCIRG1, GPNMB, IDO1, POR, CEACAM21, GRP, PIK3C2A, CLDN23, IL33, ZWILCH, F2RL2, TP53, MMP14, TMSB4X, ITGA1, B9D2, RNASE7, PCGF3, CCND3, ZC3H11B, CXCR1, GLT8D1, APOB, IKZF1, CYSLTR1, CCL13, TBX2, IKBKG, SHROOM1, OSTM1, SETD1A, LIPF, P4HB, HGD, HSD3B2, PHOSPHO1, RUNX2, TINAG, KIR2DS2, LPIN2, FNDC1, MYLK, ACD, MAGI1, MDFIC2, WRN, GSTZ1, MYB, ALDOA, SST, LGALS1, PRKAR2B, ESRRA, GSTM1, VEGFD, DEFA3, MRC1, LURAP1L, ADAMTS15, C1R, SLC6A4, CCL16, CLDN16, RGS7, GNB3, UNC5B, NKX3-2, TPO, TERT, ENG, NRP1, EXOSC4, FCRL3, UGCG, SECISBP2, BAG6, RPL29, FRZB, KLF5, SLC22A4, STAT3, EFNB1, F5, PLD1, NCAM2, LOXL2, A1BG, ICAM2, F11, CD53, A2M, DSTN, VTN, LPAR1, MARCO, EPHB1, SLC23A2, GLB1, TNFRSF11A, CX3CL1, FAS, NOS2, TBL1X, INHA, FRMD8, CLIC2, EXT2, MAGEC1, ERG, ATP7A, KIR3DL1, PRKG1, TTF2, CCL21, PRG4, HAVCR2, EN1, GNL3, ANGPTL4, CBS, IL19, CXCR6, IZUMO4, BTNL8, GPANK1, DBH, PLAUR, GPR22, TNIP2, CXCL6, HFE, EEF1D, HNRNPA2B1, GP6, CXCL1, IFNG, C5AR1, MRAP, IGFBP3, MAT2B, TGFB1, NAMPT, FAP, PLOD2, FAM135A, TYRP1, HIBCH, NR1H2, TTLL12, EPPK1, TIMP4, HMGA2, HHIP, APOL1, DVL2, DNTT, KLRK1, ALK, RARB, LIMS1, MCL1, PSTPIP1, GBA3, ADAM9, CDKN3, HTRA1, CTSS, ARHGEF1, COL18A1, COLGALT2, CXADR, GCM2, MICA, COG5, IGF1R, KIR2DL2, FOSB, MYD88, ZNF345, PIK3CG, SLC25A27, HMMR, OPRL1, FZD5, ID2, HLA-DPA1, TRPC6, CIP2A, GHR, SLC22A12, DNAH10, CD34, FAH, DLX5, HIF1A, PDGFRA, CCL17, KIAA1755, EIF2AK2, IFNGR1, SDHA, ZFP36, GPT, ACAN, GRK4, SERPINA7, TACR1, RIGI, COMMD1, TNFSF18, DUS4L, DDAH2, PDCD1, CCN6, CD6, ADAMTS4, PDIA4, TXNDC5, CDC5L, ITGA9, LY6G5C, TRPV4, VEGFA, ANAPC4, CD83, TXN, ADAMTS3, NPPB, ACOT11, RASGRP3, S100A12, GFPT1, ETS2, ADORA2A, RWDD2B, TFF3, TENT5A, AHR, PTPN2, BECN1, PPARG, BMPR1B, CCL22, FBN1, BMAL1, PRKDC, CASP9, SLC2A3, PTGS1, PTN, IHH, RND1, IL13, TREH, CXCL10, SMAD4, KIR2DL5A, UTS2, MAP2K3, PTGDR2, SERPINA4, NR1D1, CKS1B, CSNK2A1, GBP4, NCOA3, SMAD9, IL18BP, IL2, PRKAA1, MYCN, G6PD, RXFP1, SEMA7A, CDCP1, DPT, MICB, TFAP2A, EPB41L1, HLA-DMA, ACER3, CSGALNACT1, RIPK2, LRP2, CASC3, PRF1, HDC, GZMA, THBD, PIEZO1, CHST11, ACKR3, ERV3-1, ITGA10, TRPM6, ADAM28, DDR2, ALOX5, FGF2, GCFC2, TWIST1, LTBR, SOCS1, KIAA1217, CMA1, TSPO, CDK2AP1, CNMD, SSTR2, MATN1, IRX1, PIN1, HIVEP3, RFLNA, MMP11, RETN, CYBB, LEPR, MATN4, RARRES2, AGRN, RASGRF1, COL5A2, ADPRH, SCRG1, EZH2, SYK, PDE5A, BTN3A3, SERPINA6, BAG1, PROCR, H2AC6, ENTREP3, IER3, NID2, LGR5, COL11A2, PTGIR, DSE, IL4, GNA11, GSTT1, ICAM1, SUMO1, AAGAB, MEN1, GLI3, FN1, PADI3, C1QTNF3, ELAVL1, CD151, DSP, TNFSF13, AREG, CYP2C9, IFI27, TAGAP, CPSF6, HGS, PPM1H, SNRPA, BAX, HSH2D, ZC3H12A, NLRP12, ALX1, IDH2, ADM, LUM, PTPN1, ELF3, PLA2G2A, IRF5, ZNF277, VIPR1, GALNS, BDKRB2, IL37, ODC1, ID1, SNX32, TLR3, DRD2, DKK1, CCDC54, GPBAR1, KIR3DL3, STS, KRAS, DMP1, ARL13B, MITF, EIF4G2, JAK3, ADAMTS7, PYY, CD244, LTBP4, TRAPPC2B, VPS4B, ABCD2, PRKAB1, LMOD1, BTN2A1, SIRT6, MMP28, DIO3, FGF23, MME, SYVN1, PCOLCE2, ALX3, YY1, APOH, TTR, HAPLN1, CCL27, RBM6, PTPRG, CD63, SMAD6, SF1, ALB, CNTF, JPH4, CCR7, SLC44A2, EDIL3, H1-2, LACC1, ANXA3, HRH1, H4C6, UGDH, BMP1, TRPC5, PTGIS, CD276, CCL2, FKBP5, CD160, PYCARD, ALX4, EGF, LGALS3, S1PR1, TINAGL1, ENPP3, ICAM3, SEMA3A, CCR3, ADIPOR2, TP63, WDR82, YAP1, HECW1, SLC26A3, MAPK14, BCL2L1, TF, CPNE1, IDH1, RAC1, CLCN7, NFAT5, BMP6, IL22RA1, DNMT3A, OXT, NTF4, GNS, CD68, GRIN2D, FMOD, CCL18, LMAN1L, HSPA1A, IL20, THSD7B, EIF2B1, USP14, SLBP, USP8, C11orf87, MAPK1, ALCAM, NOP14, PANK2, NR4A2, ITGB5, MAPT, MT2A, DPEP1, CD55, MET, DUSP1, SUPT3H, IL17B, IFIH1, VCAN, PDYN, F13A1, CTSG, FRMD4A, WNT5A, MMP15, EFS, RASGRP4, SULT2A1, ELN, CAST, BMPR2, JPH3, CRP, P2RY2, HSP90AA1, CBFB, THY1, PTK2, FAAH, CSGALNACT2, LPA, MFGE8, TRAF1, TAC1, IL6, HAS2, ITGB1, SPECC1L, XBP1, LRP5, P4HA1, NFE2L2, PTK2B, KIF12, CHIA, KERA, IGFBP4, TRAF6, MTOR, TRAP, STAT6, TPST1, VIPR2, EQTN, RECK, CD59, STEAP4, DIS3, C8orf82, ITPKC, CPA6, HPD, CSNK2B, GLI1, RCOR1, ITGA2, BATF, CIITA, BRAF, BNIP3, BTN3A2, CLEC4E, ZFP36L1, IL23R, KIF26B, CCL5, HLA-DPB1, KRT86, GCNT4, PCSK7, DEFA6, COL3A1, CSF1, UGT1A3, PLAU, PTEN, BIRC6, HAUS3, CCR4, CAV1, HSF1, PROC, P2RX3, CCDC62, ADAM12, C1S, PCSK9, ENO1, NRCAM, PTPA, PLPP6, TRAF3IP2, ZFYVE28, LGR4, ENGASE, PDLIM5, AMD1, SELL, SLC45A2, GAL, CALCR, C1QC, NOTCH1, PLAT, ANG, IL6R, TCTN2, CLEC3B, HRAS, OGN, SERPINA3, LOC102723407, PITRM1, UGT1A9, NRBP2, CHRDL2, NFKBIL1, DCSTAMP, PRPS1, FSCN1, KLF4, CYBA, CXCR2, H2BC21, NSD2, GGT1, XCL1, ERRFI1, GDF5, ALOX15, TNFRSF10C, BSG, TIPIN, GHRHR, CIC, ADAMTS12, SOD2, POMGNT2, MEFV, TIRAP, INHBA, TEK, SREBF1, MAPK10, ATF2, IFI16, TNFAIP6, CXCL12, SNX19, ZMPSTE24, GRPR, IRAK4, CHRDL1, CALCA, JAK2, SERPINE2, IFRD1, RGS10, SEMA3C, SHKBP1, BAIAP2L1, PUF60, CEACAM4, FAM193A, PLA2G5, HYAL2, SLC34A1, MAPK8, SOX2, B3GAT1, IFNA1, H4C1, AXIN2, TRIM2, CRH, PTPN11, G3BP1, IFNB1, TCF7L1, DUSP19, EDEM2, PRDX5, PTH2R, PKLR, TWIST2, GPD2, CSF1R, FCGR2B, CDK1, DHRS3, GH1, POGK, TMEM167A, CLCN4, CPAP, CDH2, ITGAV, ADAMTS16, APRT, CRHR1, CSF2, SPTBN2, ROR2, H1-4, GHSR, CSN1S1, NELL1, UCN2, TAPBP, CALM1, TRAIP, SLC31A1, GJA1, CHGA, GNRH1, AQP1, HRH2, PTGER3, PITX1, MC2R, GDPD4, H4C5, CEMIP, GGT7, TNR, TICAM1, KAZN, CD163, ABCB7, ITGB3, SOX4, CXCR3, EGLN2, CD47, PIM2, F2RL1, CRBN, XYLT1, P2RX7, CHKA, IL7, TYMP, IL1R1, CX3CR1, MC1R, BMP3, THPO, SBNO1, LAG3, KEAP1, DDX55, MC5R, GUSB, HSPA4, PRDX4, PDCD5, MEPE, PKM, MYO18B, BRCA2, ACVRL1, ITGB2, LOX, TIMP2, IBSP, GHRL, ATP6AP1, CSNK1D, EFEMP2, ENPP2, SHMT2, NR1H4, RRM2B, SNCAIP, C1D, FABP4, RBFOX1, TXNRD1, MADCAM1, BMPR1A, TNFSF10, IL17A, CCRL2, TNIP3, SDC4, UVSSA, ITGA5, ITGAM, OXA1L, TNXB, FGF7, IGFBP2, SERPINE1, HMGCR, CXCL9, SLC26A8, RNF4, CILP2, IRF8, SSTR5, TRIB2, IL17RA, PTH, GAPDH, PADI4, S100A9, CSK, RIPPLY2, FCGR1A, SELE, CNBD2, MAPK13, EP300, ESRRB, CORIN, FGF1, PCM1, ZNF302, HLA-DQA1, HMGN4, PIWIL4, MMP13, TNFRSF10D, NUCB2, IRS1, JUNB, HSP90B1, HLA-DQA2, MAP3K14, NLRP6, TBX5, MCF2L, DEFB4A, IAPP, CCR6, PHEX, THBS4, PRTG, ELANE, GAK, SERPINA1, RDX, SERPINF1, CPEB1, P2RX1, MAPKAPK2, IVNS1ABP, PLAA, LEP, SEMA3F, C5, CD70, VIM, MICAL3, IL10RA, MAP2K6, EIF6, ANXA1, HPGD, HLA-DRB5, TLR4, HGF, CAMK2G, SMN1, WNT3A, SCN9A, CARD16, SAA4, COMP, OPRK1, MMP2, SNCA, CXCR4, ALPP, AR, AQP9, CARTPT, MYH11, CTDSP2, APOM, DYNC1I1, SPON2, H3C3, LRG1, SFTPD, TSLIG3A, KDR, GRM1, TGFBR3, NCALD, CFI, TACC3, LAMA4, HLA-G, CSF3, TRPA1, SLC11A1, S100A8, CXCR5, IL9, HIF3A, ISLR2, ATR, DIO1, TAS1R2, CCN1, NLRP1, IL17F, RHOD, AZU1, NTN1, MUS81, OCA2, LYPLAL1, HOMER1, PDPK1, ADRB2, DDX10, NRAS, BMP7, HDAC6, CCL7, MAP3K3, ALDH1A2, STH, CREB3, TRIB1, RAMP2, NRP2, PDGFA, SFRP1, LCN2, NCOR2, CA1, CTSB, LIF, DOT1L, IKBKE, GSR, MMP8, MATN3, CLCN5, AGTR2, TLR10, TLR7, CRTC1, CCDC97, MYDGF, CDH11, OLIG3, PRDM2, MIF, COL27A1, ZCCHC8, TRAPPC3, SLC30A10, GSTA4, TBX4, NTF3, B4GALT1, ABCA1, ITGB7, RHOB, ATP6V0E2, MPO, CDO1, CHAT, ACLY, ADAMTS2, C1QA, FGF21, SLC9A1, FLG, ALPL, ESR2, SMAD1, MAP1LC3A, CCK, TNFRSF14, EEF2, SKA1, GC, FBN2, ID3, RACK1, PLTP, SFTPB, ITLN1, PBRM1, CD8A, HDAC7, CYP19A1, TAGLN, SERPINH1, SLAMF1, TUBB4A, SLC3A2, TRPC3, TNIP1, KIR3DL2, COPS5, FOXM1, GRM2, SERPINB5, CD2, ABCC4, SCG2, NEK4, FZD10, SREBF2, CH25H, SCARB1, PRTN3, TCF7L2, FADD, ADAMTS13, CXCL5, CYP27B1, SLC2A1, ANGPT1, TRAF2, ACTG1, MMP3, COL10A1, ATOX1, DKK3, MAP3K1, HLA-DMB, EFCAB6, SLC17A5, TAB3, STAT1, H6PD, NR1I3, ASTN2, H4C8, CFLAR, CD46, CDKN1A, AXL, ITGAE, CD19, SLC20A1, TLR9, HNRNPD, NFKBIA, DEAF1, BRINP1, PLEKHM1, DDB1, HBEGF, HLA-DRB1, CISH, CDC42, CD40, FOSL1, MUTYH, C6orf47, CCL3, SPATC1, DSPP, AIMP1, CYCS, CEBPB, POSTN, BRD2, PGR, NACA2, SMPD1, F9, LOXL3, FOXP4, NLRP3, FRG2C, RAN, EXT1, B3GAT3, CHADL, THRA, VCP, APLN, IGFBP1, KIR2DL1, BGN, CTLA4, BTNL2, IL17RC, CPOX, CCN4, HLA-DRA, SHOX, BRD4, HLA-B, CLEC5A, MCAM, SPHK2, SPHK1, NELFA, GRB2, EIF2S1, CTSL, FGFR1, SMAD3, SP1, UFSP2, FILIP1, MMP12, TIA1, TNFRSF1B, GALNT18, ETS1, CHUK, ZC3H3, UQCC5, CHD9, ZBED5, ITGA6, GPX1, CSMD1, IL36R, FOXO1, NOX1, KL, GZMB, TGIF1, ELP1, SMURF1, TNC, MMP16, ENTPD1, TRAPPC9, BMP4, FOLR2, CRTAC1, ITGA2B, HDAC1, SERPINC1, CEP250, CHAD, ENPP1, HPRT1, ANXA6, LMNB1, IL21, TUFT1, CD38, PABIR2, COL1A1, IGF1, IRAK3, WNT16, ADIPOQ, CYTL1, SELENOP, HCFC1, ANKH, TFR2, CHI3L1, MVK, FGF3, VWF, CCL20, SMG6, ZFPL1, GLRX, CANX, PRRC2A, YWHAE, TRH, BDNF, H4C2, PREP, IL7R, PRDX3, FBLN2, JAM3, NTRK1, CAPN2, ESD, EZR, PCSK6, CTNNB1, CCL4, TSBP1, NOS3, CD84, CD5L, IL5, RNPC3, ARL15, GPD1L, NPY, LTF, KCNIP4, EBI3, NT5DC2, SETD2, GDF3, STT3B, FST, ADAMTSL1, CAT, BBC3, SFRP4, PIK3R1, POLR2M, RPGRIP1L, KCTD13, PLA2G6, FASLG, HCRT, AGRP, AHSG, SHC1, PTHLH, BPI, PIWIL2, TNFRSF18, HTR3A, TGFBR1, FGFR3, ABHD16A, PTPRB, TNFSF14, PTGES2, IL18, NCOA6, SIRPA, TGFB3, RELA, ALPI, ABCB9, CHST4, PRL, LMX1B, MEF2C, KCNMA1, DNAH8, GDNF, HGFAC, PIK3CD, IL6ST, GBA1, GHRH, HDAC4, MACIR, AGER, CST3, GPI, SULF1, HP, SNX10, SH3BP2, UQCC1, SF3B2, SOCS2, IL38, CEACAM8, PDPN, TNFRSF6B, SFTPC, HSPG2, PITX2, TAB2, GREM1, RELN, CFAP96, PRKCA, CD27, ATF4, KPNA2, PPARGC1B, OPRD1, LIN54, ACE, RAPH1, BCAP29, AK1, RAG2, ADAM17, YWHAZ, B2M, PECAM1, PNOC, NT5C1B, EIF2AK4, CP, AP3D1, AP3B1, FGF5, GABPA, RHEB, EIF1AD, MSTN, PCNA, SLC9A2, MTX1, IL18R1, BCL3, CASP8, USP33, LTB, SIRT1, TNFRSF12A, GNAI1, DPP7, TRIB3, IL34, DNMT1, CTHRC1, PGF, MAPK9, E2F1, PTGES3, NUPR1, H3C14, PTGS2, NOD2, IL32, WNT7A, MECP2, CXCL16, FCGR3B, FFAR4, COL9A3, ILK, SOST, BMP2K, ITGB6, F2R, MTHFR, H3C1, F7, MAP3K2, PAPSS1, ITGA4, TSKU, HMOX1, GRN, BAP1, GADD45B, PDIA2, ATG12, RBM12, ANXA5, TGM2, LDHB, HMGB1, CITED2, SHROOM2, TNKS, RGS4, ZNF687, LECT2, TREM1, TH, C16orf95, LSMEM1, SOD1, STAT4, LRRK2, PPBP, C1QB, HNRNPL, H2AC4, ANXA2, SDC1, LRIG3, OPTC, TYK2, B3GNT8, POMC, SOX5, CD79A, PARP1, TEP1, KNTC1, CFP, IGF2R, PSAP, S100A4, ADAMTS9, GPX3, VSIG4, LY96, ATF6, NR1H3, TMEM61, H1-3, MAP2K4, CCR5, MLXIP
